Paper: PMC10849488
Gene lists read by software from the paper's tables and supplementary files (Rummagene). Names were converted to human gene symbols, whatever the organism studied; row order is not kept.

Column: media-1.docx-2-Gene; media-4.xlsx-Supplementary_Table_S3-gene
Genes (13): MT-CYB MT-ND4L MT-ND1 MT-ND5 MT-CO2 MT-ATP6 MT-ND4 MT-ATP8 MT-CO3 MT-CO1 MT-ND3 MT-ND2 MT-ND6
